Paper: PMC11613595
Gene lists read by software from the paper's tables and supplementary files (Rummagene). Names were converted to human gene symbols, whatever the organism studied; row order is not kept.

Column: main.nxml-Table_4-Gene
Genes (38): ALPK3, CDH2, COL5A1, DMD, DSP, EMD, FBN1, FBN2, FHL1, FLNC, GAA, GALT, GATA5, GLA, JUP, LAMP2, LZTR1, MYBPC3, MYH7, MYLK, NF1, PCCA, PCCB, PKP2, PLOD1, POU4F3, RAF1, RIT1, RYR2, SCN5A, SLC22A5, SNX27, SOS2, TMEM43, TNNT2, TTN, TTR, VCL
